Paper: PMC2763298
Gene lists read by software from the paper's tables and supplementary files (Rummagene). Names were converted to human gene symbols, whatever the organism studied; row order is not kept.

Column: v1.xml-Table_2-Upregulated_genes
Genes (8): ASZ1, FAM3B, LHFPL6, PDZRN4, PIGY, RRAS2, RUNX1T1, TOX
